Paper: PMC6056498
Source: Rummagene, which extracts columns of genes from supplementary tables. Genes are given as human symbols even where the study used another organism, and not in the table's order.

Column: 41420_2018_Article_72.nxml--Gene_name
Caption: the glycolytic pathway was mostly switched over to the pentose phosphate pathway (PPP) (Table **3**)  Glucose metabolism was mostly switched from glycolysis to pentose phosphate pathway in both patientsGlycolysis⇒PPP pathwayHK1HK2HK3PFKMFBP1G6PDPGLSPGD
Genes (8): FBP1, G6PD, HK1, HK2, HK3, PFKM, PGD, PGLS
